Paper: PMC12024858
Gene lists read by software from the paper's tables and supplementary files (Rummagene). Names were converted to human gene symbols, whatever the organism studied; row order is not kept.

Column: biomimetics-10-00215.nxml-Table_1-Functions; biomimetics-10-00215.nxml-Table_3-Unnamed_0; biomimetics-10-00215.nxml-Table_4-Unnamed_0
Genes (10): F5, F8, F7, F10, F12, F11, F9, F2, ATP5PF, F3
